Gene lists read by software from the paper's tables and supplementary files (Rummagene). Names were converted to human gene symbols, whatever the organism studied; row order is not kept.

Genes (202): TCF21, SLC20A2, BCAM, SYNGR1, TFAP2B, ANXA11, PRRG2, FYB2, DLST, OGFRL1, POPDC3, EFHD1, CLMN, COL1A1, WDR6, GNB5, ATP6V1B1, PTGER1, CNGA1, SEMA5B, PINLYP, SOSTDC1, CNTLN, WNK4, MTURN, TMPRSS4, SYNJ2BP, OGDHL, RDH11, TAP1, CLDN10, UMOD, MTDH, ID1, ANXA3, SCNN1A, PRDM16, PLCD1, EPCAM, COXFA4L2, LDHA, ANGPTL4, TMEM263, CADM4, CAPS, TMPRSS2, TICAM2, SRGAP3, HOXB8, GAPDH, VIM, CLCNKB, LCN12, SYNE4, RAB25, ZNF839, MECOM, AQP2, HIGD1A, FNDC3B, ITM2C, TMEM178A, PRDX4, ADGRF1, PARP14, ACOT11, AQP6, SCNN1G, SEC24A, SRARP, ADAP1, PCP4, SLC44A4, AK3, KLHL26, ACP3, HK2, MFSD6L, NPHS2, TACSTD2, ADCK1, HSPA2, FABP6, SLC16A3, KRT7, CDC50B, GGT6, TOX3, PELI2, YEATS2, TCIM, FREM1, TMEM50B, FXYD2, DNASE1L3, DGLUCY, SLC9A2, COL1A2, RAPGEF3, MYO3B, FXYD4, PDHA1, ATP1A1, NELL1, SDR39U1, TOPBP1, EXD2, NR4A1, CKMT1A, COL4A4, SLC29A2, HSD3B7, KDF1, P4HA1, GPC3, CAVIN3, GSTO2, HSD11B2, TFCP2L1, RIMS4, TNFAIP6, PRR35, VASH1, PAPPA, SCN2A, NNMT, UQCRC1, IGFBP3, TCEAL2, NICN1, PLXNB1, CLDN8, PLA2G4F, WLS, ADH1C, ERP27, VTCN1, CLDN16, GPD1L, NOL3, SFRP1, NUAK2, ABLIM1, CEACAM1, YIPF5, ADH1A, CLDN19, PAK6, SLC25A25, ERVMER34-1, SLC16A5, APEH, TMEM213, FAM81A, TMSB10, LRRN2, SHROOM3, AIF1L, PLOD2, NUSAP1, PHYHD1, DMRT2, CD5L, CLUL1, RALGPS1, FOLR3, COLGALT1, CKMT1B, BIRC3, CLCNKA, PDHB, LLGL2, PLPPR1, MYH10, JADE1, TRPV6, MAL, NIPAL1, ATP6V1C2, CASR, KLK7, SIGIRR, FOXA3, ERBB2, ATP6V0A4, BSPRY, FAM3B, SLC25A43, SLC9A4, P4HB, KLK6, COL3A1, KCNJ1, NR3C2, IRX2, S100A2, AIDA, KNG1, RASL11B, COL6A2, SIM1, HOXD3
Column: JEM_20191005_TableS1.xlsx-Sheet1-Gene_symbol
Caption: combines t-statistics for all pairwise comparisons when more than two sample groups are present (**Table S1**)  shows differential expression of the top 250 genes from RCC tissues and normal kidney  Click here for additional data file

Genes (96): PCDH10, PPIF, PLCXD3, HES1, SLIT2, KLF2, SOX9, DSP, HMGA1, LAPTM5, CFAP54, SPANXC, SFN, TERT, HAS2, NLRP3, CCL26, NTAN1, IL11, DUSP6, CLSPN, SELENOP, C2orf81, NRG2, ADGRE2, CYP24A1, CDC25A, MAP4K1, CYTIP, PTK7, MAGEA6, H2AC7, CD22, CMPK2, ARHGAP11B, C4BPB, CYBRD1, SIGLEC15, MIER3, NR2F1, CALHM2, CHST1, HBEGF, MAGEA12, SPRY4, CDH18, ZNF474, RGS4, ARHGAP22, EXO1, PGF, PTCH2, EAF2, QRICH2, TIMP3, MAP2K3, AKAP6, PTN, SERPINF1, INSC, SLC7A2, SPANXB1, CACNG8, AGR2, DHRS2, GLUL, ESPN, PRDM16, CCN5, SLFN12L, RTL3, SLC16A10, BGN, DYNC1I1, RPL7, NGFR, LCP1, GABRA3, PRR16, EMP1, HSPA6, TLR4, MCM10, FAM111B, PDPN, TMEM71, PAEP, TRIB2, EVA1C, HTR7, RAB17, GPR3, CNTN1, TINAG, MFSD2A, CORO1A
Column: JEM_20191005_TableS2.xlsx-Diff_Exp_Genes-Unnamed_1
Caption: of the semaphorin (SEMA) family of transmembrane proteins (Fig. 3, B and C; and **Table S2**)  shows RNaseq analysis of 786-O cells expressing PRDM16 or CV and gene ontology analysis of 786-O cells expressing PRDM16 or CV  Click here for additional data file

Genes (270): ADM2, SLC67A1, HTR1D, CYP3A5, ARHGEF6, LAYN, NR0B1, TTYH2, FOLR3, ARFGEF3, MTMR11, MFNG, TMEM121, ANK2, HPSE, PYROXD2, SPEG, CDK18, SSC5D, RAB39B, RAB26, NKAIN4, RALGAPA1, SEMA5A, NPY1R, P2RX7, FGGY, KLHDC7B, PPP2R5B, FSCN2, SGPP2, ERN1, RHOD, TFCP2, ESRRG, ITGAX, STON2, SLFN5, CLDN23, BRSK2, SPX, CYP7B1, TRIM2, SEMA6A, PLEKHM3, GPC2, OLFML2A, TMEM117, MXRA5, PARD3B, PTPN13, PRDM6, HLF, ITPKA, ZBTB7C, XAF1, EGLN3, TNFRSF10C, PLEKHH2, BCHE, CFAP221, ATP8B3, ITIH5, CORO2A, SORBS2, RNF212, SOWAHD, PAIP2B, PIK3R6, CFI, SFRP2, MPZL2, ULBP1, EDA2R, WDR72, MTHFR, GAA, TSPAN19, MYO1F, GPR85, ERICH5, RASGEF1B, CDHR1, MAP7D2, ZMAT1, BICDL1, CKB, TMEM47, HSPG2, EPHX2, SLC16A5, PAPPA2, OPLAH, HHIPL2, EPB41L1, PTGES, AMOT, HID1, IGFBP3, RHPN1, PROB1, MDK, NPAS1, PRSS16, LRRK2, RHOBTB1, PLXDC2, ASTN2, ZNF618, SYNPO2, TMEM37, TM4SF4, ABCC9, GPR45, CX3CL1, SPON2, DGAT1, CYS1, RTN4R, SCN9A, ERICH2, GUCY1A1, TH, PNRC1, SLCO2A1, LZTS3, TUBB4A, RAP1GAP, AMT, ZNF425, RAB31, ST6GAL1, LIMS2, RAB7B, SEMA6D, ABCA12, NDRG1, PREX2, MAL, PCSK5, AIF1L, EGR1, ENPP2, CCDC120, SMPDL3A, ITGB2, PLD1, ABI3, NUPR1, EFNA1, NEURL3, DYSF, EPAS1, DNAJC27, YPEL2, DIRAS2, NTN1, FHDC1, CCNG2, KCNIP1, BARX2, SNCA, H6PD, NR1H4, CD9, STEAP2, ARTN, FABP3, ANKRD7, SKAP1, TIMD4, SLC44A3, CDH16, ELFN1, EBI3, SH3BGRL2, LRFN5, ATP8A1, RGS9, NAT16, SYT11, MRAS, INPP5J, TLR3, EDN2, CACNA1C, PPFIA4, PCSK6, SPATA18, FTCDNL1, SYTL1, SYT1, ACKR3, ALOX5AP, PCK2, INHBE, SYBU, HDAC5, FOLR1, ATF3, N4BP3, TTLL1, TGM5, PRSS27, ANO9, GCKR, KLHDC1, WAS, SEMA5B, GPR173, PTPRH, ABCA3, CPAMD8, DCLK1, CBS, CRELD1, TTLL6, CTNNA3, BSN, CLTCL1, CYTL1, H1-0, CMKLR2, CPA6, ALDH1L2, NXNL2, SOX5, CNTN6, FLG, C1QL4, SLC12A5, TMIE, GPRIN2, HCFC1R1, HOXB13, SULT1A1, DNAJC12, FGFR2, CTH, ABCB4, SOCS2, FAHD2B, SYP, ALDH1A1, PNCK, STK32B, OBSCN, RTP4, KIF12, SEMA3B, SSBP2, PRUNE2, LPAR6, PLEKHG1, ARHGEF9, CRISPLD2, IGDCC4, TCEA3, VGF, SLC22A15, ADAMTS15, RARRES2, FBXW10, PPM1M, IGFBP5, WNT10A, ARK2C, ZMAT3, CHAC1, CDH17
Column: JEM_20191005_TableS2.xlsx-Diff_Exp_Genes-Unnamed_10

Paper: PMC7971134
